Source: Rummagene, which extracts columns of genes from supplementary tables. Genes are given as human symbols even where the study used another organism, and not in the table's order.

Genes (6): CTCF, GATA1, NR1I2, REST, STAT1, TAL1
Column: v1.xml-Table_1-Transcription_factor

Paper: PMC3068217
